Paper: PMC3516049
Source: Rummagene, which extracts columns of genes from supplementary tables. Genes are given as human symbols even where the study used another organism, and not in the table's order.

Column: v1.xml-Table_1-Transport_protein
Genes (5): TRPC3, TRPC6, TRPV4, TRPV5, TRPV6
